Paper: PMC12644875
Gene lists read by software from the paper's tables and supplementary files (Rummagene). Names were converted to human gene symbols, whatever the organism studied; row order is not kept.

Column: 42003_2025_9033_MOESM1_ESM.pdf-55-Analyte
Genes (13): CXCL11 IFNB1 BDNF IL2 IFNG IL10 VEGFA IL15 IL7 CD274 CXCL10 TNF IL6

Column: 42003_2025_9033_MOESM1_ESM.pdf-57-Analyte
Genes (14): IL7 IL6 TNF CD274 IL2 IL15 VEGFA IL4 IL13 CXCL10 IFNG BDNF IFNB1 IL17A

Column: 42003_2025_9033_MOESM1_ESM.pdf-60-IL-6
Genes (5): CXCL10 IL13 BDNF IFNG IL4
